Paper: PMC8356428
Gene lists read by software from the paper's tables and supplementary files (Rummagene). Names were converted to human gene symbols, whatever the organism studied; row order is not kept.

Column: 13287_2021_Article_2500.nxml--Gene
Caption: quantification. Gene expression was measured using primers for the specific genes mentioned in Table **1**  Primers employed for gene expression analysisGAPDHCEBPαPPARγSOX9COL1A1ALPlRUNX2DKK1SPARCSPP1TGF-βTNFαPTGS2IL-6IL-10IDOBDH2
Genes (12): BDH2 COL1A1 DKK1 GAPDH IDO1 IL10 IL6 PTGS2 RUNX2 SOX9 SPARC SPP1
